Paper: PMC5005036 (part 2 of 2)
Source: Rummagene, which extracts columns of genes from supplementary tables. Genes are given as human symbols even where the study used another organism, and not in the table's order.

Column: elife-18312-fig3-data1.xls-Data-Unnamed_9
Genes (1655): A2ML1 AAAS ABCA10 ABCA13 ABCA2 ABCA5 ABCB10 ABCB6 ABCB7 ABCD3 ABHD12 ABHD12B ACAA1 ACAA2 ACAD11 ACAD9 ACADL ACADSB ACAT1 ACBD3 ACBD5 ACE ACO2 ACOT9 ACOX1 ACOX2 ACSL1 ACSL3 ACSL4 ACTL6A ACTN1 ACTN4 ACTR1A ACTR2 ACTR3 ADAM10 ADAM9 ADD1 ADD3 ADGRL3 ADGRV1 ADPGK AFDN AFG3L2 AGK AGPAT3 AGPAT4 AGPAT5 AGPS AGR2 AGR3 AGRN AHCY AHNAK AHNAK2 AIF1L AIFM1 AK2 AKR1A1 AKR1B1 AKR1E2 AKR7A2 ALB ALCAM ALDH1A1 ALDH1A3 ALDH2 ALDH3A1 ALDH3B1 ALDH4A1 ALDH5A1 ALDH6A1 ALDH7A1 ALDH9A1 ALDOC ALG1 ALG10 ALG3 ALG5 ALG6 ALG9 ALPL AMY1A ANK1 ANK2 ANK3 ANKH ANKRD24 ANKRD46 ANO10 ANO5 ANP32A ANP32E ANPEP ANTXR1 ANXA1 ANXA11 ANXA2 ANXA4 ANXA5 ANXA6 ANXA7 ANXA8 AP1M1 AP2A2 AP2M1 AP3D1 AP3M1 AP3M2 AP3S1 APLP2 APMAP APOA1 APOO APOOL AQR ARCN1 ARFIP1 ARHGAP42 ARHGDIA ARL1 ARL6IP1 ARL6IP5 ARL8A ARL8B ARMC1 ARPC3 ARPC4 ARPC5 ARSL ARVCF ASAH1 ASPH ATAD1 ATAD3A ATL1 ATP12A ATP13A1 ATP13A5 ATP1A1 ATP1B1 ATP1B3 ATP1B4 ATP2C1 ATP2C2 ATP5F1A ATP5F1B ATP5F1C ATP5F1D ATP5ME ATP5MG ATP5MK ATP5PB ATP5PD ATP5PF ATP5PO ATP6AP1 ATP6AP2 ATP6V0A1 ATP6V0C ATP6V0D1 ATP6V1A ATP6V1B2 ATP6V1D ATP6V1E1 ATP6V1G1 ATP8B1 ATRX AUP1 AVIL B3GALT6 B4GALT4 BASP1 BCAP29 BCAP31 BCAS1 BCAS2 BCKDHB BCL2L13 BCLAF1 BCS1L BDH1 BNIP1 BPNT2 BRD3 BRD4 BRI3BP BSG BSND BTF3L4 C1GALT1 C1GALT1C1 C1QBP C2CD5 C4BPA CA9 CACNA1H CACNA2D1 CACNA2D2 CADM1 CADM2 CADM3 CALB1 CALB2 CALD1 CALML4 CALR CAMLG CANT1 CANX CAP1 CAPN11 CAPN5 CAPZA1 CAPZA2 CASK CAT CBR1 CBX3 CCDC47 CCDC51 CCDC90B CCPG1 CCT2 CCT3 CCT4 CCT5 CCT6A CCT7 CCT8 CD109 CD151 CD47 CD81 CD9 CD99 CDC40 CDC42 CDC50A CDC5L CDH11 CDH13 CDH2 CDH3 CDH4 CDH7 CDK5 CDK5RAP3 CDS1 CDS2 CEBPZ CELSR1 CERS2 CERS4 CERS5 CGN CGNL1 CHCHD2 CHCHD3 CHCHD6 CHD4 CHERP CHID1 CHMP4B CHMP5 CHP1 CHPF CHPF2 CHPT1 CHST14 CHST5 CHTOP CIB1 CIRBP CIRSR CISD1 CISD2 CKAP4 CKB CKMT1A CLCA2 CLCC1 CLCNKA CLDN1 CLDN3 CLINT1 CLN6 CLPTM1L CLTA CLTB CMTM7 CNMD CNP CNPY3 CNTN1 CNTNAP1 CNTRL COCH COL11A1 COL14A1 COL15A1 COL18A1 COL1A2 COL2A1 COL4A1 COL5A1 COL6A2 COL6A3 COL6A5 COL8A2 COLEC12 COMMD10 COMT COMTD1 COPA COPB1 COPB2 COPE COPG1 COPG2 COQ3 COQ4 COQ6 COQ9 CORO2B COX15 COX20 COX4I1 COX5A COX6A1 COX6C COX7A2 COX7A2L COX7B COX7C COXFA4 CPD CPLX1 CPM CPT1A CPT2 CRELD1 CRELD2 CRTAP CS CSGALNACT2 CSNK2A1 CSNK2A2 CSRP2 CST3 CTNNA1 CTNNA2 CTNNA3 CTNNB1 CTNND1 CTSA CTSB CTSD CUX1 CXADR CYB5A CYB5B CYB5R2 CYB5R3 CYFIP1 CYP20A1 CYP27A1 CYP2D6 CYP46A1 CYP51A1 CYP7B1 DAD1 DAG1 DAP3 DARS2 DBT DCN DCTN2 DCTN3 DDB1 DDOST DDRGK1 DDX1 DDX23 DDX3X DECR1 DEGS1 DEK DERL1 DERL2 DHRS7 DHRS7B DHX15 DKC1 DLAT DLD DLG1 DLST DMD DNAH8 DNAJA2 DNAJA3 DNAJA4 DNAJB11 DNAJB12 DNAJB4 DNAJC10 DNAJC11 DNAJC13 DNAJC3 DNAJC5 DNAJC5B DNAJC9 DNER DNM1L DPAGT1 DPM1 DPP4 DPY19L3 DPYSL2 DPYSL3 DRP2 DSG2 DSP DSTN DTNA DUSP15 DYNC1H1 DYNC1I2 DYNLRB2 ECHS1 ECI1 ECI2 EEF1B2 EEF2 EFR3A EFTUD2 EGFR EHD3 EIF3A EIF3B EIF3D EIF3E EIF3F EIF3H EIF3I EIF3K EIF3L EIF3M EIF4A2 EIF4A3 EIF5B ELAPOR1 ELMOD2 ELOA ELOC EMC1 EMC2 EMC3 EMC6 EMC7 EMC8 EMILIN3 ENDOD1 ENO1 ENO2 ENPP4 ENPP6 ENTPD5 ENTPD8 ENY2 EPB41L2 EPB41L3 EPB41L5 EPCAM EPHX1 EPHX2 EPRS1 EPX EPYC ERGIC1 ERGIC2 ERH ERLEC1 ERLIN1 ERLIN2 ERMP1 ERP29 ERP44 ESPN ETFA ETFDH ETHE1 F2 FAAH FAAH2 FADS1 FADS2 FAF2 FAM120A FAM162A FAM177A1 FAM20B FAM234A FAM234B FAM3C FAP FARP1 FBLN5 FBN1 FER1L6 FGB FH FHIP1A FKBP10 FKBP7 FKBP8 FLNB FLOT2 FMNL2 FMO3 FN1 FNDC3A FOLH1 FSCN1 FSCN2 FUNDC2 FUT8 FXYD6 FYTTD1 G3BP1 GAA GADL1 GALC GALNT1 GALNT10 GALNT11 GALNT2 GALNT3 GALNT6 GALNT7 GAPDH GBF1 GCAT GDAP1 GDE1 GDI2 GDPD1 GET3 GGT5 GGT7 GHITM GIPC3 GJA1 GJB2 GJB6 GLB1 GLB1L2 GLDN GLG1 GLT8D1 GLUD1 GLUL GLYR1 GNA11 GNA13 GNAO1 GNAQ GNAS GNB1 GNB4 GNG10 GNG2 GOLGA2 GOLGA5 GOLGB1 GOLIM4 GOLM1 GOLM2 GOPC GORASP1 GORASP2 GOSR1 GOSR2 GOT1 GOT2 GPD2 GPHRA GPI GPX1 GPX2 GPX7 GRAMD4 GRB2 GREB1L GRIN2B GRXCR1 GSN GSTA1 GSTA4 GSTK1 H1-0 H1-5 H2AZ1 HACD3 HACL2 HADH HADHA HADHB HCCS HDAC1 HDAC11 HDGFL3 HDLBP HEBP2 HEPH HERPUD1 HEXA HGSNAT HHATL HIBADH HID1 HIGD1A HINT3 HK1 HK2 HM13 HMGB1 HMGB2 HMGB3 HMGCL HMGCS1 HMOX2 HNRNPA1 HNRNPA2B1 HNRNPA3 HNRNPAB HNRNPD HNRNPDL HNRNPF HNRNPH3 HNRNPK HNRNPM HNRNPR HNRNPU HP1BP3 HS2ST1 HSD11B1 HSD17B10 HSD17B11 HSD17B12 HSD17B7 HSDL1 HSDL2 HSP90AA1 HSP90AB1 HSP90B1 HSPA4 HSPA4L HSPA5 HSPA9 HSPB1 HSPD1 HSPE1 HTRA1 HTRA2 HVCN1 HYOU1 IARS2 IDH1 IDH2 IDH3A IDH3B IFITM5 IGF2R IKBIP ILF2 IMMT INA IQGAP1 IQGAP2 IQSEC1 ITFG1 ITGA1 ITGA11 ITGA2 ITGA6 ITGA8 ITGAV ITGB1 ITGB3 ITGB4 ITGB5 ITM2A ITPR1 ITPR3 JAG1 JAM3 JMJD7 JTB JUP KATNAL2 KCNA10 KCNIP4 KCNJ16 KCNQ1 KDM5B KDSR KIAA0319 KIAA0319L KIAA2013 KIF1A KIF5B KIRREL1 KLHL20 KPNB1 KRT18 KRT78 KTN1 L2HGDH LAMA1 LAMA2 LAMA4 LAMB1 LAMB2 LAMC1 LAMP1 LAMP2 LAMTOR1 LAMTOR3 LARGE2 LBR LCLAT1 LCMT1 LDHA LDHB LECT2 LEMD2 LETM1 LGALS1 LGALS3 LIG3 LIMA1 LIN7C LLGL2 LMAN1 LMAN2 LMAN2L LMBRD1 LMF1 LMF2 LMNA LMNB1 LMNB2 LMO7 LMTK2 LNPEP LNPK LPCAT1 LPCAT2 LPGAT1 LRBA LRP1 LRP2 LRPAP1 LRPPRC LRRC1 LRRC15 LRRC59 LRRC7 LRRC8A LRRC8C LRWD1 LSAMP LSS LTF LVRN LYPLA1 LYZ M6PR MACF1 MACO1 MACROH2A1 MACROH2A2 MAGOH MAGT1 MAL2 MAN1B1 MAN2A1 MAN2A2 MANEA MANF MAOA MAP1A MAPRE1 MATN4 MATR3 MBOAT2 MBP MCAM MCC MCOLN1 MCU MDH1 MDH2 MEIOB MESD MEST MFAP1 MFN2 MFSD6 MGRN1 MGST1 MGST3 MIA2 MIA3 MICOS10 MICU1 MICU3 MIF MIGA2 MLEC MME MMGT1 MND1 MPC2 MPRIP MPST MPZ MPZL1 MPZL2 MRC2 MRPL13 MRPL37 MRPL39 MRPL40 MRPL44 MRPL46 MRPL55 MRPS10 MRPS15 MRPS17 MRPS22 MRPS23 MRPS25 MRPS26 MRPS33 MRPS35 MRPS9 MRTFB MSANTD4 MSH3 MT-ATP6 MT-ATP8 MT-CO1 MT-CO2 MT-ND1 MT-ND4 MT-ND4L MT-ND5 MTA1 MTCH2 MTDH MTMR7 MTSS1 MTX2 MUC13 MVP MXRA7 MYH10 MYH9 MYL1 MYL12A MYL4 MYL9 MYO15A MYO18A MYO1C MYO1D MYO1H MYO3A MYO3B MYO5A MYO6 MYO7A MYO7B MYOF NAALADL2 NACA NAP1L1 NAPB NAXD NCAM1 NCEH1 NCKAP1 NCLN NCSTN NDC1 NDRG1 NDRG3 NDUFA1 NDUFA10 NDUFA12 NDUFA13 NDUFA2 NDUFA5 NDUFA7 NDUFA8 NDUFA9 NDUFAB1 NDUFB10 NDUFB3 NDUFB4 NDUFB5 NDUFB6 NDUFB8 NDUFB9 NDUFC2 NDUFS1 NDUFS2 NDUFS3 NDUFS4 NDUFS5 NDUFS6 NDUFS7 NDUFS8 NDUFV1 NDUFV2 NDUFV3 NECTIN1 NECTIN3 NEDD4L NEFM NEGR1 NELL1 NEO1 NEXN NFASC NFS1 NGFR NHERF2 NIBAN1 NID1 NID2 NIPSNAP2 NLN NLRX1 NME1 NMNAT1 NMRAL1 NNT NOMO1 NONO NOP2 NOP56 NOP58 NPC1 NPM1 NPTN NRCAM NSDHL NSF NT5DC2 NUCB2 NUCLEOLIN NUDC NUDT16L1 NUMA1 NUP133 NUP155 NUP210 NUP62 NUP93 OAT OC90 OCIAD1 OCLN OCM OGDH OGFOD3 OPA1 ORMDL2 OSBPL8 OSTC OTOA OTOF OTOG OTOGL OTOL1 OTULINL OXCT1 P3H1 P3H3 P3H4 P4HA1 P4HB PA2G4 PABPC1 PABPC4 PACC1 PADI1 PALS1 PAM16 PARD3 PARK7 PARP1 PCBP2 PCCA PCCB PCK2 PCSK5 PCYOX1 PCYOX1L PDCD10 PDCD6 PDCD6IP PDHA1 PDHB PDHX PDIA3 PDIA4 PDIA5 PDIA6 PDS5B PDZD7 PEBP1 PES1 PEX11G PEX14 PEX16 PFKL PFKP PFN2 PGAM1 PGAP1 PGK1 PGM1 PGRMC1 PGRMC2 PHB1 PHB2 PIGG PIGK PIGS PIGT PIGU PIP4K2A PIP4P2 PITRM1 PKM PLA2R1 PLBD2 PLCD1 PLEKHA5 PLEKHA7 PLIN5 PLOD1 PLOD2 PLP1 PLPP3 PLRG1 PLS1 PLSCR1 PLXDC2 PLXNA4 PLXNB2 PM20D1 PMP2 PNKD PNN PNPLA6 PNPLA8 PNPT1 POGLUT2 POMGNT2 POMK PON1 POPDC3 POR PPIA PPIB PPIG PPIL1 PPL PPM1L PPP1CB PPP2CB PRDX1 PRDX3 PRDX4 PRDX6 PREB PRKACB PRKAR1A PRKAR2A PRKCA PRKCD PRKD1 PROM1 PRP4K PRPF19 PRPF39 PRPF40A PRPF8 PSAP PSCA PSEN1 PSMA5 PSMA7 PSMB3 PSMC5 PSMD1 PSMD11 PSMD12 PSMD14 PSMD2 PSMD3 PSMD4 PSMD6 PSMD7 PTBP1 PTCD1 PTCD3 PTCHD3 PTGES PTGES2 PTGFRN PTGS1 PTK7 PTPN14 PTPN2 PTPRA PTPRF PTPRK PTPRQ PTRH2 PTTG1IP PURA PXDN PYCR1 PYGB QKI QSOX1 QSOX2 R3HDM1 RAB10 RAB14 RAB18 RAB1A RAB21 RAB22A RAB27A RAB2A RAB34 RAB3B RAB4A RAB5B RAB6A RAB7A RAB8A RABL3 RAC1 RAC3 RACK1 RAD21 RAN RAP2A RBBP4 RBM25 RBM39 RBM4B RBMX RCC2 RCN1 RCN2 RDH12 RECK REEP5 RER1 RETSAT RHOA RHOT1 RHOT2 RIDA RMDN3 RNF121 RNPS1 RP2 RPGRIP1L RPL10 RPL10A RPL12 RPL13 RPL14 RPL15 RPL17 RPL18A RPL19 RPL21 RPL22 RPL23 RPL23A RPL24 RPL26 RPL27 RPL27A RPL3 RPL30 RPL31 RPL32 RPL34 RPL35 RPL35A RPL36 RPL37A RPL38 RPL39 RPL4 RPL5 RPL6 RPL7 RPL7A RPL8 RPL9 RPLP0 RPLP1 RPLP2 RPN1 RPN2 RPRD1B RPS10 RPS11 RPS12 RPS13 RPS14 RPS15 RPS15A RPS16 RPS17 RPS2 RPS20 RPS21 RPS23 RPS24 RPS25 RPS26 RPS27A RPS28 RPS3 RPS3A RPS4X RPS6 RPS7 RPS8 RPSA RRAS2 RRBP1 RSF1 RTCB RTN1 RTN4 RUVBL1 S100A11 SACM1L SAFB2 SAMM50 SAP18 SARAF SCAMP1 SCAMP2 SCAMP3 SCARA3 SCARB2 SCCPDH SCD SCFD1 SCNN1D SCO1 SCP2D1 SCRIB SDCBP SDF2 SDF2L1 SDF4 SDHA SDHB SDHC SDK1 SDR16C5 SDR9C7 SEC11A SEC13 SEC22A SEC22B SEC23A SEC24C SEC61A1 SEC61B SEC61G SEC62 SEC63 SEH1L SEL1L SELENBP1 SELENOI SELENOK SELENON SELENOS SELENOT SERHL2 SERINC3 SERPINB12 SERPINH1 SET SF3A3 SF3B1 SF3B3 SF3B4 SF3B6 SFPQ SFXN1 SFXN2 SFXN3 SFXN4 SFXN5 SGCB SGCD SGPL1 SH3GL1 SIRT2 SKIC2 SKIC8 SLC12A2 SLC12A4 SLC12A5 SLC12A7 SLC16A7 SLC1A4 SLC20A2 SLC22A23 SLC25A1 SLC25A10 SLC25A12 SLC25A13 SLC25A15 SLC25A20 SLC25A22 SLC25A24 SLC25A25 SLC25A3 SLC25A39 SLC26A1 SLC27A1 SLC27A4 SLC2A1 SLC2A14 SLC30A5 SLC30A6 SLC30A7 SLC30A9 SLC33A1 SLC34A2 SLC35B2 SLC35E1 SLC38A10 SLC39A11 SLC39A9 SLC44A1 SLC44A2 SLC44A5 SLC4A4 SLC60A2 SLC6A9 SLC7A10 SLC7A5 SLC9A9 SLC9D1 SLMAP SMARCA2 SMARCA5 SMARCC1 SMARCD2 SMARCE1 SMC3 SMPD2 SMPD4 SMPDL3B SMU1 SNAP23 SNAP25 SNAP29 SNAP91 SNRNP200 SNRNP40 SNRPB SNRPD3 SNRPE SNTB1 SNU13 SNW1 SNX27 SOD2 SORBS1 SORBS2 SORCS2 SORL1 SPARC SPCS1 SPCS2 SPCS3 SPINT1 SPRYD7 SPTAN1 SPTBN1 SPTLC1 SPTLC2 SRCIN1 SRD5A3 SRI SRP72 SRPRA SRPRB SRRM1 SRSF1 SRSF10 SRSF2 SRSF3 SRSF7 SSBP1 SSR1 SSR3 SSRP1 ST14 ST6GAL1 ST6GALNAC2 STAB2 STAT3 STAU1 STAU2 STIM1 STK26 STOM STOML2 STRA6 STRBP STT3A STT3B STX12 STX16 STX18 STX1A STX2 STX6 STX7 STX8 STXBP1 STXBP3 SUB1 SUCLA2 SUCLG1 SULT1B1 SUN1 SUN2 SUPT5H SURF1 SURF4 SYNE1 SYNE2 SYNGR1 SYNGR3 SYNJ2BP SYNPR SYT1 TAGLN2 TAPBPL TAPT1 TARDBP TBL2 TCIRG1 TCOF1 TCP1 TECTA TECTB TERT TEX264 TFAM TFRC TGFBR2 THBS1 THRAP3 THY1 TIMM10 TIMM13 TIMM21 TIMM23 TIMM50 TIMM8A TIMMDC1 TJAP1 TJP1 TJP2 TKT TLCD1 TLN1 TM2D3 TM9SF2 TM9SF3 TM9SF4 TMCC2 TMCO1 TMED10 TMED2 TMED3 TMED4 TMED5 TMED7 TMEM101 TMEM11 TMEM115 TMEM120A TMEM126A TMEM161A TMEM209 TMEM222 TMEM245 TMEM259 TMEM33 TMEM35A TMEM38A TMEM38B TMEM43 TMEM65 TMEM67 TMEM87A TMEM9B TMOD3 TMPO TMT1A TMTC3 TMTC4 TMX2 TMX3 TMX4 TNC TNMD TNS3 TOLLIP TOM1 TOM1L2 TOMM22 TOMM40L TOMM70 TOP1 TOP2B TOP3B TOR1A TOR1AIP1 TOR1AIP2 TP53I11 TPBG TPD52L2 TPI1 TPP1 TPR TPST2 TRA2A TRA2B TRAM1 TRAPPC3 TRIOBP TRMT10C TSG101 TSNARE1 TSPAN13 TSPAN3 TSPO TST TVP23B TWF2 TXNDC12 TXNDC15 TXNDC5 UBE2H UBE2J1 UBE2N UBE2O UBE4A UBTF UBXN4 UFL1 UFSP2 UGGT1 UGGT2 UGT8 UQCC2 UQCR10 UQCRC1 UQCRC2 UQCRFS1 UQCRH UQCRQ USH1C USO1 USP7 USP9X UTRN UVRAG UXS1 VAMP1 VAMP3 VAMP4 VAMP7 VANGL2 VAPA VAPB VAT1 VCL VCP VDAC1 VDAC2 VDAC3 VIRMA VKORC1L1 VMA12 VMP1 VPS26A VPS26B VPS29 VPS35 VTI1B WDFY1 WDR18 WDR83OS WFS1 WHRN XIRP2 XPNPEP3 YBX1 YES1 YIPF1 YKT6 YTHDF3 YWHAE YWHAQ YWHAZ ZBTB20 ZC3H18 ZEB2 ZMPSTE24 ZNF185 ZNF326 ZNF384 ZNF518B ZNF532 ZPLD1
